Gene lists read by software from the paper's tables and supplementary files (Rummagene). Names were converted to human gene symbols, whatever the organism studied; row order is not kept.

Genes (179): HBEGF LRRFIP1 CA2 SMPD3 GLRX TALDO1 UBXN1 IMPACT CCS ALCAM PFKFB2 GGCT IGFBP2 SH3GLB2 SERPINB8 HHEX TNFRSF21 PTRHD1 NT5C CD248 FSHB CPB1 PSME1 AARSD1 SSNA1 NSFL1C DDT CCNE1 CRLF1 SMAD2 GSTA1 SOD1 TNIP1 FKBPL DTYMK HMBS PARK7 BECN1 NFKBIE KLRB1 SMAD1 RIDA PRDX2 ACYP1 LAYN EFNA4 KYNU RBKS NAGA SKAP2 ACY1 COLEC12 TNFRSF4 CHAC2 SCARB2 HAVCR2 CALCA NCF2 FCER2 ATXN3 SELP EFEMP1 DNPH1 PPME1 CAT AHSP KLK3 STX8 SCLY CA5A AXIN1 GMPR FTCD UPB1 FEN1 TOP1 UBE2B CARHSP1 JAM2 TRIM25 CD2AP IGBP1 CGA ITGB1 SERPINE1 S100A4 ACRV1 CHGA EPHA2 SIRT1 ASPSCR1 YOD1 KDM3A CEP85 RELT MNDA ITGB2 EIF4EBP1 DCXR LRCH4 GLOD4 CDHR2 UBAC1 TBCA SRP14 MTHFSD IPCEF1 ROR1 PSMD9 ZBP1 BANK1 ADH1B MAD1L1 HEXIM1 HAGH ATG4A ARSB FMNL1 CD22 IGFBP6 GLI2 GRHPR CLEC4D ADD1 CD79B INPP5D FOLH1 MKI67 SPINT3 PCBD1 ST13 ABHD14B GMPR2 THOP1 NID1 LBR SORD ATP6V1G1 GGT1 ALDH1A1 ADH4 PSMG3 NIT1 PSMG4 PEBP1 RBP5 FABP4 PIK3IP1 SNCA NFATC1 TXN UROD SEMA3G RABGAP1L PDCD1 OMD PSME2 INSL3 CA1 DNAJC9 OSM NAGK LTBP2 DNAJB2 TBC1D17 LHPP BAG4 SNX15 DDI2 SMNDC1 CSF1 BLVRB EDDM3B TRIM21 SEZ6L CENPF MVK TNFRSF9 RBP2
Column: mmc2.xlsx-Table_S21-Supplementary_table_21_Feature_selection_process_for_total_mortality-associated_differentially_expressed_proteins_DEPs

Genes (73): CD160 TEX101 NFATC1 CARHSP1 GGT1 CCT5 SERPINE2 CD27 PGR MME SERPINE1 BANK1 CPA1 PSMD9 FTCD SUGP1 GLRX NOTCH3 EPHB6 HAO1 HBEGF ITGAM OSM SCARF2 FCRL1 HAVCR2 TNFRSF8 ADH4 CCS MMP9 PROK1 WDR46 CD38 CSPG4 ART3 GSTA1 GLO1 SIRT1 CKB NPPB STC2 CHRDL1 GAST PM20D1 MCAM ASS1 NAP1L4 ADH1B NCF2 S100A12 SMNDC1 CGA CEP85 BLVRB GLI2 PADI4 LAYN SPP1 CLPS CD83 CKAP4 NCAN C9orf40 NOTCH1 FABP2 DSC2 CD93 KHK PSPN IL12B SRP14 LEP TARS1
Column: mmc2.xlsx-Table_S21-Unnamed_1

Genes (1173): CRACR2A FLRT2 DARS1 ANXA4 NGRN PSRC1 DRG2 CASP7 EBAG9 DLG4 IGF2R GIPC2 P4HB CD70 TRIM58 TNFRSF4 TSNAX PHYKPL DGKZ ADAMTS13 RBPMS2 PAXX PDCD5 GP6 TYRO3 OMD STAT2 FKBP4 SOD2 DHRS4L2 PLIN3 SOD1 CASP8 PENK HGS FAM3B MCFD2 SYAP1 NEXN TNFRSF21 C1QTNF9 PYDC1 DENR SRP14 PMS1 TNFRSF10A SEC31A DYNLT3 C9orf40 VSIG10L TPK1 MINDY1 MPI DNAJB6 BRDT TPMT DNM3 PVR MTSS1 IL15 HCLS1 MTDH DBI FKBP7 TMEM106A CA1 TNFAIP2 CD63 SCRIB GRN EDF1 DFFA EIF4G3 ERBB2 CST3 CLEC6A PLTP NUDC ATP6V1D FDX1 AMBP EFNA4 CETN3 STAT5B NMT1 EPS8L2 CBLIF KLRK1 GH1 DCTN1 GMPR VAMP8 HNRNPUL1 CD160 XIAP TNIP1 VEGFD KLB BAG6 HMGCL IL7R RGS10 MESD SEZ6L2 CD300A ELN SMTN NFU1 INPP1 ATG4A SLC27A4 MASP1 NFKBIE AP3S2 GRHPR IQGAP2 PARK7 TST FGD3 ADGRD1 IRAK4 SERPINB1 BMP6 SERPINB8 TRIAP1 ITGB6 TREML2 TNFSF12 EHBP1 WIF1 INPP5D BCL2L15 ITIH3 ANKMY2 KRT8 NOS3 ATOX1 LHPP C2orf69 ITGB1 PSCA CD274 TNFRSF17 AK2 PTN INPP5J ECHS1 PDGFRA TJAP1 RNASE4 CLGN F9 PLPBP LAP3 CES2 CHMP6 PSMD1 FAM13A GORASP2 COCH GFRA2 MEGF10 ECI2 MCEMP1 UBE2L6 PTRHD1 PTH AIFM1 TNFRSF14 LRP11 APOA2 CPXM1 DXO TMSB10 DNAJB14 GP1BB CA13 RNASE3 MMP8 TCP11 ARHGEF12 HS6ST2 YOD1 NBN CDKN2D CCL21 NPC2 STK11 WFDC2 FBP1 ARSB OLR1 SH2B3 TBC1D5 CD72 IRAG2 PPP1R12A FARSA CHLSN NRGN WWP2 STIP1 TOMM20 TREML1 GFRAL PIBF1 EIF1AX SKAP1 TNFRSF1B PSMG4 CSF1R GP1BA CALCOCO2 VCAN PLCB2 ITGB7 PQBP1 PPP1CC ZBP1 VSIG4 STX8 APP FADD PDGFA BAG3 TREH SCGB1A1 EVI5 FHIT EIF2AK3 AKT3 PRDX5 ADAM8 SUGT1 CRLF1 AHCY VPS37A AZI2 METAP2 SCT DKK1 DPP4 TIA1 GLRX5 HSPG2 TRIM25 CASP10 PDE5A CRELD2 DPY30 DGKA UPB1 ASPSCR1 ZFYVE19 KLK8 TGFB1 AK1 FABP1 HSPB1 TRAF3 TDP1 CLEC1A PRTN3 STXBP1 NCS1 EREG VCPKMT PLXNA4 DPEP1 CCS MYH9 GCLM LILRA2 PCBP2 SEZ6 CKB HPCAL1 MFGE8 MAP4K5 CLIP2 IFI30 PPM1F PDGFB LMNB2 GAL GTPBP2 PFKFB2 IGBP1 PRRT3 PRDX2 LAT CD99L2 RWDD1 CASP2 VGF CACYBP LYN IRAK1 TFPI CNTNAP2 CCL8 CTSC CIAPIN1 LPCAT2 REPS1 GFER TMED8 IL36G FOSB SSC5D CDC37 SDCCAG8 GBP1 PSME1 AHSP EPHB4 CTF1 CRYBB1 AHSA1 CRYZL1 PDZK1 LY6D SPARC APOE NAP1L4 MECR RTN4IP1 CDH6 NUCB2 ERBIN PSMG3 ASGR2 TALDO1 RLN2 DIABLO CRHBP F3 GSTA1 PPCDC DDHD2 FKBP5 TSC22D1 FRZB TXN SELP ADGRE2 MTSS2 MTIF3 SSNA1 NACC1 NOTCH3 RELT DAAM1 FGFBP1 RANBP1 SCARF1 CORO1A RNF41 CD300LF TWF2 ATXN2L RAB33A ZNRD2 ANXA3 SUGP1 ODAM SMAD2 UBAC1 CD163 DOK1 SPART CXCL3 VPS4B CD8A SRC HARS1 F2R PAFAH2 MZT1 CD2AP CSPG4 CEACAM16 FAS UFD1 YTHDF3 CARHSP1 ACE2 BPIFB1 LGALS3BP LONP1 ECHDC3 SCAMP3 CDH15 HYOU1 MYCBP2 KIT DCTD ARHGAP45 RILP KRT18 HPSE NFKB1 ERMAP TBL1X USP25 FABP6 LETM1 LAG3 NMI WFDC1 BID CD38 SORD IL2RA CALB1 MICALL2 LIPF NFIC RAB27B SCPEP1 BCHE STAMBP RBP5 IDUA IL16 CCL15 CD7 LAT2 GGT5 VEGFC WASHC3 LIFR CMC1 DIPK2B METAP1D IL36R FABP4 EGLN1 AKT1S1 PON3 PPBP SHISA5 TOP2B ACRV1 PSIP1 PRDX3 STC2 CHI3L1 PRKRA PLEKHO1 RRM2 GPNMB ROR1 LTBP2 ALDH1A1 STK24 GMFG COLEC12 OSM DBNL ASRGL1 NPTX1 CSF3 PRKAR1A SH2D1A SAMD9L CA3 VPS53 LILRA5 LRRC59 TNFRSF11A KRT5 ENO3 ALDH5A1 SERPINE2 ENO2 ATP6AP2 FAM20A CLNS1A PEBP1 LGALS4 RNASEH2A CNPY4 HBEGF INSL3 DTX3 RILPL2 GCHFR SPOCK1 FNDC1 MAVS PPME1 ADD1 LILRB4 AFM CDC42BPB IMPACT SYTL4 DNAJB1 CAMSAP1 SERPINB6 GCC1 PSAP PMVK HAO1 TIPE2 BCR MITD1 F11R PKLR RRAS C9 OPHN1 MAX NECTIN4 AP3B1 ZBTB16 FKBPL CENPF CD69 NID1 PDAP1 ACYP1 CTRC SRPK2 MANF TBCA PDZD2 RABEP1 NDUFA5 PCYT2 HHEX EIF4B MYDGF SPINT3 CDKN1A AGRN MAP3K5 CLEC11A SIAE SNAP23 RBP2 VASP NTRK2 SPINT1 SPTLC1 GPKOW C1orf56 FOXO3 BAG4 LCAT CSF2 CFD MB DKK4 PPP2R5A VSNL1 C1QTNF6 MIF ALPP CCN2 EDDM3B AAMDC ADAMTS16 INSL4 CPA4 TP53 LARP1 TRIM24 BGLAP ACY1 YES1 HSPA1A CRKL BNIP3L PSMD9 ARF6 ST13 TIMP3 TDO2 ICA1 MANSC1 CCL26 DUT PRTFDC1 CFI DAB2 ITGA11 TNFSF13 WASF1 MYOM1 TBCB DBH SNX5 CD109 USP8 LATS1 FABP5 PROK1 PGLYRP1 PDLIM5 SV2A CA12 FKBP14 ABHD14B AHSG SERPINB9 APBB1IP NIT1 NCAM2 WFIKKN2 MYO9B KLK3 TRDMT1 TTF2 PTPN6 CLEC4D MOCS2 GZMH BMP10 AMY2A ASAH1 LZTFL1 CEP43 MSLN RASSF2 PADI4 CDH3 AKR7L TDRKH PRG3 LXN APOF SEL1L TPD52L2 PER3 ZHX2 KAZN RBP7 UROD CD40 AARSD1 PTPN1 TNFRSF13B PDIA4 CELA3A VTI1A HEXIM1 OPLAH ITM2A TBC1D23 EIF2AK2 LACRT DNAJC21 CETN2 PRKG1 SNCA DNAJA2 KIF1C MAD1L1 LRRFIP1 NRTN ADAMTSL4 GGCT SPESP1 ARFIP1 STX3 SNAP29 FGL1 CSDE1 ATXN3 EEF1D LAMTOR5 THBS2 EDIL3 GDNF PDLIM7 FTCD STK4 CD34 ERP44 PTGDS HSPB6 CEP85 CDK1 CEP170 SIGLEC5 VASH1 CHMP1A APOA4 CALB2 EGF GIGYF2 DKKL1 COX6B1 LGALS8 MRPL58 APPL2 TAX1BP1 AP1G2 BECN1 FOLR2 GLRX JUN PKD2 GASK1A GPC1 MYOC OTUD6B TARBP2 IPCEF1 TNFRSF1A ORM1 C7 TSPAN7 RALY SCLY ADAM12 AMN GHR DDI2 RNF149 DGCR6 MPHOSPH8 TNFSF11 SIGLEC9 APOA1 B3GNT7 GIT1 HDDC2 RBM17 CFP PFDN6 MAN1A2 ITGB2 ENAH CD276 GADD45GIP1 TCOF1 SCG3 REEP4 PLXNB3 ESAM GIPC3 PACS2 MED18 MNDA ICAM1 CCL7 MVK PECR ATP5IF1 RNASE1 VSIR SMPD1 DMD UBXN1 FSTL3 SMPDL3A TANK TPR SLA2 COMMD1 KLK7 LRPAP1 CD46 ATP6V1G1 NMNAT1 MSRA PREB TNFRSF12A SH3GLB2 CASP3 ARL2BP CWC15 DDT PF4 NCK2 NHERF1 FYB1 CDSN SNAPIN GZMA CAPG CNP NUMB AGRP RP2 FLT3 HJV PRCP IMPA1 CXCL12 TXNRD1 ACAN VIT USP28 NAA80 TBCC CLEC4A DNMBP WARS1 GFRA1 ABRAXAS2 TTR TGFBI ANGPTL2 FCRL5 BCL2 CACNB1 SEMA3F FSHB TNFSF14 FGA AMIGO2 SERPINE1 ACOT13 TXLNA NFAT5 KIFBP AKR1B1 KCTD5 ADGRE5 SIGLEC6 PAEP EIF4EBP1 RNASET2 AHNAK AKT2 COL6A3 POLR2F PNLIP TSPAN8 ARHGAP25 MARS1 SNX15 AZU1 CHL1 NAGK CNST YARS1 BST2 RBKS BGN BRAP NDUFB7 MILR1 ANXA2 TNF IST1 ACAA1 CMIP ANGPTL4 OTUD7B ADAM15 DAG1 ABL1 SHMT1 CCDC50 GGACT TRIM5 TAFA5 BLOC1S3 CTSF COMT TG OMG MPIG6B DCTN6 DNAJC6 TRIM40 NCAN GOPC MAP2K1 HTRA2 C4BPB KYNU MCAM STX6 VTA1 LACTB2 CDON MMP9 ENO1 EDN1 GRSF1 MDH1 ATG16L1 HMOX2 BLNK PRSS2 MAGED1 CAT PRKAR2A ERP29 CRADD C1orf116 DNAJB2 IKBKG PIGR CDHR5 PRSS53 CALCOCO1 AMY2B CTRL C1S FIS1 SLURP1 TXNDC5 TPP1 SNX9 CCL17 RAB11FIP3 IL1B SWAP70 BTN3A2 RAB10 APEX1 ITPA GIMAP8 JPT2 IL4R PDIA3 SESTD1 PTS APRT HNRNPK SUMF2 TFF2 EIF2S2 NUDT16 SPINT2 DNAJC9 CES3 IGFBP2 HBQ1 GCG OXCT1 TIMM10 ARB2A STX7 OGA BLVRB INHBB GLOD4 ERI1 EHD3 PPP1R9B CSTB GATD3 NSFL1C USO1 NUDT5 RAB37 MFAP5 NUB1 NFATC1 PCBD1 SKAP2 AXIN1 NCF2 MRI1 PPIB GPI SIRPB1 LBR BCL2L1 ACRBP TNFRSF9 CHGB NOMO1 MSMB CLPP SCGN MGLL PILRA SART1 DTD1 TACC3 CTHRC1 CNPY2 ARHGEF1 RAB39B ALDH3A1 DKK3 THPO GZMB TAB2 MRPL46 EIF4G1 DTYMK VAMP5 DCXR PLA2G7 SNRPB2 S100A11 CACNB3 PMM2 MIA CCL22 PI16 PRSS27 MAP2K6 CYB5A CCL5 RRM2B DECR1 FLI1 ANXA11 ENPP7 PHLDB1 IGFBP6 CDH2 ITGAM MINK1 MYL4 LAYN SLC16A1 CDH17 HSPA2 NT5C HAGH ENPP2 ST6GAL1 ESYT2 FGR ACADSB GMPR2 LCN2 APOC1 DAPK2 PAK4 MKI67 FXN DNPH1 THOP1 NEK7 HMBS NT5C1A PPP1R2 AMFR SOD3 DAPP1 CLEC1B YWHAQ PZP THBD NTRK3 MUC13 NAMPT FLT3LG GP5 TPSAB1 CHCHD6 BANK1 S100A4 PSME2 TNR ADH1B PRG2 DNAJA4 VAV3 STX4 MRPS16 SMAD1 PGM2 PRSS8 CRIM1 LAIR1 SPINK6 HMMR PHACTR2 PGD RGCC CPPED1 ACP5 TGFBR2 KHK NIT2 EIF4E BIRC2 PALM2AKAP2 INPPL1 COQ7 GFRA3 SCARB2 ITGB1BP2 GRAP2 CTSD NFE2 CTSH ANGPTL3 ITPR1 CDNF SFTPA2 MAPKAPK2 FABP3 THTPA AGER CXCL13 F12 NARS1 SMNDC1 RABGAP1L RAB2B FOXO1 HSD11B1 BACC1 ELOA ILKAP RPL14 CC2D1A DHPS LDLRAP1 FXYD5 CCT5 XCL1 CIRBP TYMP CD74 BACH1 CST7 TIMM8A DOK2 ADA ELAC1 GYS1 PLSCR3 NOTCH1 OCLN IGFBP4 NELL2 EIF5 CA2 CYB5R2 CDC26 LPL TNFRSF6B SPRY2 PLA2G15 GP2 SLMAP DBN1 PLA2G4A MGMT QDPR BIN2 ADH4 VNN1 MEPE TNN KLRB1 RHOC B4GAT1 MTHFSD LBP FRMD4B PINLYP HS1BP3 CD40LG SFRP4 L3HYPDH TP53I3 PPL TIE1 SIRT2 SSB SCRG1 STAU1 RNASE6 CNTN2 OXT RIGI
Column: mmc2.xlsx-Table_S22-Supplementary_table_22_Feature_selection_process_for_cardiovascular_mortality-associated_differentially_expressed_proteins_DEPs

Genes (512): CA2 NPY ELOA ADAMTSL2 ST13 CC2D1A TNFRSF19 PSME1 MXRA8 LAMP3 CD163 SCARB2 ALPI PRDX2 SMPDL3A EIF2S2 MITD1 GSTA1 PCBP2 GM2A STAT2 EIF4E GPNMB TIMM8A TNFRSF1A CRACR2A PLTP TNFRSF9 GRAP2 DSG3 C9orf40 KIRREL2 TALDO1 PPM1F ACY1 PDGFA GDF2 CD160 ECHS1 USP28 CWC15 SMAD2 UBE2L6 PRCP EIF5A IL1RN XIAP COL15A1 CPA4 CST3 TEX101 SCARF2 TFPI APOA1 ADAMTS13 TARBP2 SDCCAG8 NFKB1 SMOC1 CPM PSME2 DBI SERPINE2 OMG MSRA ITGAM MAD1L1 REG4 AMY2A DBNL SPINT3 FKBPL DLG4 GGT1 ADGRF5 FOLR1 LTBP2 APPL2 CSDE1 GCC1 EIF2AK3 DCTN6 TBCA GCG BANK1 RLN2 MYL11 LCN2 ITIH3 ATP5IF1 MZB1 PTRHD1 BLVRB RBKS DOK1 ANXA4 CD74 TAB2 SEPTIN9 CLEC1B SERPINA5 DTX3 HARS1 EIF1AX GUCA2A PEBP1 PPIB NOTCH1 SCAMP3 INHBC TNFAIP2 HMBS PF4 MINK1 MNDA MTDH SCLY AP3B1 DCTD DMP1 NOTCH3 VPS53 JAM3 USP25 AKT2 BAG4 STAT5B BID LGALS9 CILP POLR2F PILRB KRT6C PARK7 AGRP PPME1 EDA2R KRT18 METAP1D BECN1 TNIP1 TWF2 RNASE6 PALM2AKAP2 CEACAM16 LONP1 RGMB SERPINA11 FGR GRPEL1 IL36R CASP8 IL18BP TBCC TNFRSF21 DIPK2B EBAG9 STAU1 DNAJA4 PDIA4 BACC1 BCAM GSTA3 PRKG1 CREG1 MAP4K5 STAMBP DCXR LBR NUMB OLR1 UBXN1 PRTFDC1 SERPINB1 PDGFB SPINT2 NSFL1C STC2 NCF2 HNRNPUL1 PLAUR GCNT1 TOMM20 MANF DAG1 ITGA5 IGFBP6 BCAN MMP8 ERBB2 APOC1 SPART RBFOX3 TIGAR UFD1 SLITRK1 RCC1 THBD CAMSAP1 F7 TMPRSS15 PRSS8 PDLIM7 IGFBP2 CTSZ CMC1 SMTN CIRBP C1QTNF6 CDC42BPB RNASE1 COL6A3 CDC37 TIA1 IFIT3 LRP1 CST6 SRPK2 ICA1 FADD OPHN1 SWAP70 ADGRE5 CD200 SPARC MPI TOP2B RWDD1 NID1 PPBP FCER2 EGF AP3S2 FGFR2 CAT NAGK KLK1 MED18 SMAD1 SCRG1 CSF1R MECR MB HAVCR2 GZMA IMPACT GLB1 ANXA3 DKK1 RECK TBCB IGFBP4 CDHR2 CHRDL2 MOG IKBKG FSTL3 FTCD KCTD5 ROR1 COMMD1 RELT CD300C CRELD2 DGKA HMOX2 HSPG2 MPIG6B TNFRSF1B VSIG2 SLC27A4 NOS3 PLB1 SDHB TNFRSF11B CNPY4 CD27 ACOT13 PKD1 IL4R NOS2 PDZK1 SNX5 DNAJA2 PDCD1LG2 IRAK1 EIF4G1 S100A11 IGBP1 NTRK2 RILP TIMP1 ESAM RTN4IP1 MESD CRYZL1 COLEC12 NAA80 CD69 CA9 WASHC3 VEGFC DECR1 CMIP CHRDL1 PNLIP FABP1 ARL2BP RILPL2 STX6 IGSF9 EIF4EBP1 VPS4B ABL1 PRG2 RIDA LCAT CRLF1 MARS1 NECTIN4 PPP1R2 ITGB2 CA1 CXADR PSRC1 IST1 EPHB4 TBC1D5 CTRC ASGR2 ADIPOQ VAV3 TDRKH NUDT5 OGA USP8 DIABLO RBPMS2 BCHE HSPB6 SIAE ANGPTL2 ALCAM DRG2 DNAJB2 RAB11FIP3 LAMA4 NTRK3 PI3 MKI67 LGMN ACP5 SNAPIN SLMAP CKB PTPN6 EFNA4 PRG3 CHAC2 MAP3K5 FYB1 CD83 LRRC59 NPC2 AGXT FAM3C AMFR ITM2A ALDH1A1 CD40LG ASGR1 KLRB1 FLI1 TGFBR2 TMED8 CRADD BCL2L1 TNFRSF14 SIRT2 MYDGF SUGT1 DNPH1 DPY30 ATG16L1 LY6D GTPBP2 YWHAQ OMD RBP2 TJAP1 NUB1 DTD1 PTPN1 TXNRD1 ADH1B GZMH OPLAH CD58 GPR15LG KLK7 LSP1 AK2 FGD3 HMGCL TDP1 MAP2K6 CX3CL1 CXCL17 CTHRC1 AXIN1 ATXN3 IRAK4 NCK2 INSL3 SIT1 SEZ6 ITGB1 ELAC1 CXCL13 MMP9 VAMP8 B4GAT1 MDH1 TXLNA PHACTR2 L3HYPDH SNAP23 PLPBP DNMBP TRIAP1 SSC5D ITGAV SMPD1 CD34 RAB37 ESYT2 NFE2 GFER EEF1D AMY2B SNAP29 SMNDC1 STK24 MCAM RAPGEF2 CGA TNFRSF13B CNTN1 IGHMBP2 FLT3LG DPP6 RARRES2 SSC4D FURIN CELA3A NT5C1A PLA2G4A MSLN MSTN SEPTIN8 MAVS OTUD7B BST2 ITGB1BP2 AGER OSM ERBIN TNFRSF4 LACTB2 MIF PAEP ERP29 PSIP1 CFB LAT2 NFU1 SEZ6L EGLN1 CNP FGA ADGRE2 CRKL FABP4 NAGA EIF2AK2 DTYMK GMFG BNIP3L SKAP2 PSAPL1 DTNB CD46 SUOX GIGYF2 CCL17 YES1 APEX1 DAAM1 ZHX2 IL6 F2R AZU1 NFATC3 LAYN ZBP1 RABEP1 CFI SELP NPDC1 CACYBP SNRPB2 SHISA5
Column: mmc2.xlsx-Table_S22-Unnamed_1

Genes (527): PLB1 ANXA10 LRG1 C9orf40 FASLG CD83 CD7 HS6ST2 REG1A CA7 LGALS4 CD209 ENPP7 FAM3B RPA2 OXT CPM ADAM9 DYNLT1 EGFLAM SERPINF1 GLA CCL16 SCGN RALY CFHR5 CDHR5 CA12 TGFBR3 ITGAM TMPRSS11D VSNL1 SPINK2 GIP NCAN DPP6 CLPS LAIR2 VIT DYNLT3 TNFRSF8 PRELP ANG ITGA11 FGF5 CRISP2 LEPR CPQ NPPC ENO3 MMP7 FOLR2 IL12B NCR1 CPA2 NFATC3 LEFTY2 CCT5 RSPO3 NOTCH1 PTN SIGLEC6 KRT19 VCAM1 MAN2B2 NAPRT STC2 NRP1 PCDHB15 SPINK1 EDN1 ASGR1 NPPB LDLR ROBO2 LHB CD70 PSPN CD300LG CTSB C7 CNTN2 BST1 CKB BMP10 AGRN FGFBP1 AGR2 IL1R2 CDH6 FGA GLB1 ELN PLXNB2 MYL11 COL24A1 ITGBL1 CNDP1 GFAP CD300E JCHAIN UXS1 MARCO ANGPTL3 TGFBI NFASC ERBB2 CD5 ASAH1 TNFRSF10A CNTN3 MDGA1 ANGPTL1 REG3A LIF WFIKKN2 MRPS16 DPP10 WFIKKN1 DKKL1 BCHE PM20D1 ADAMTS16 LECT2 CSF1R CX3CL1 TFF1 REN CD72 GFRA3 SIGLEC9 XCL1 CNTN5 CPA4 CR2 ANPEP TPSAB1 LAMP1 IL17D KLK13 NAGPA BGN GUSB DKK3 APCS LRPAP1 GALNT7 CD93 ENPP5 TDO2 IL12RB1 KLK4 ITGAV LRP1 CCL25 FCN2 APOA2 SCG2 CTSD ACHE WIF1 UMOD CD28 ITPA FCRL6 OSCAR GLO1 DCTPP1 NEFL FCAMR TNFRSF13C SERPINA4 CD200 ANGPTL4 PGF MFAP4 KIRREL2 MATN2 HSD11B1 CEACAM16 SPON2 CPA1 KRT6C TMPRSS15 KRT14 LRRC38 LGALS3 HSPA2 SSC5D SULT2A1 SERPINA11 SORCS2 ART3 BPIFB2 CNTN4 TARS1 YY1 ESM1 PPIE SEZ6L2 SPON1 SSC4D SMOC2 TNF LAMB1 IFIT3 TNN PLA2G7 CLEC4G SELE MAMDC4 VNN2 FN1 KEL UBQLN3 KITLG LRIG1 CNTN1 MSTN CCN3 SCARF2 SMOC1 GFRAL CNTNAP2 TDP1 TNFRSF11A EFNA1 FGF23 MCAM IGSF9 B3GNT7 MELTF ITIH3 ITGA2 SLC51B AOC3 GAS6 WDR46 ITGB1BP1 F3 GDF2 PKD1 CSF2 CES1 PLAT DRAXIN GPNMB CPPED1 CD164L2 PROS1 GAST SOD2 ERMAP TEX101 CGREF1 PLAU EPO THY1 TPP1 PLA2G10 OBP2B DIPK2B C9 SRPX FCRL1 FLRT2 TNFRSF11B FOLR1 TMPRSS5 IL36R VSIG2 CA6 HDDC2 MZB1 ACE2 DMP1 PAM ITGB7 GALNT3 PGR APLP1 XG EDA2R PCDH9 MME ULBP2 HRC CD276 LPL AREG NECTIN2 YAP1 ANGPT2 PRRT3 SLITRK2 CRTAM CLSTN2 WFDC12 RECK DSG3 CELSR2 DPEP1 NRP2 SMPDL3A TNFRSF13B VWA1 S100A12 ANGPTL2 CST6 GDF15 DDX4 CD99 CA14 HAO1 SLC16A1 TCN2 GHR SIGLEC10 CHI3L1 TFPI GAPDH PZP FCRL2 KLRK1 LXN TNFSF13B EPCAM ACAN MMP9 ADIPOQ DSC2 KRT5 VEGFD CTSE F10 DSG2 EPHA1 TFPI2 PADI2 CLUL1 NPL SHBG C1orf56 DCBLD2 MEGF9 PCDH17 CD27 FGF21 CEACAM8 POF1B PTPRZ1 BCAM CST7 NXPH3 CDH1 SUOX CKAP4 CREG1 SOD3 NOTCH3 KIAA0319 CTSC ENTR1 GPKOW SLITRK6 NOTCH2 MANSC1 ACP5 ATXN2L TREM2 OSMR MILR1 AGER PI16 ANKRD54 TFF3 IL20RB PCDH7 AMOT RNF168 CCL15 NPTX2 FAM20A CD160 IL32 GH1 PI3 SERPINE2 CCL3 LILRB1 SCG3 MSMB INSL5 MXRA8 IL22 OPTC LYVE1 CALB1 NELL2 SMAD5 PLAUR PSG1 RNASE10 CDON CCL26 SETMAR PLA2G1B OGN VWC2 PRSS8 FCRL5 CLMP SLC39A5 PLTP SPESP1 TNR GUCA2A LAIR1 SERPIND1 PAGR1 CD14 GRN CPOX SPARCL1 IL20 AGRP ENPP2 TTR CRTAC1 PBXIP1 ADGRG2 COCH DPT GFRA1 ST3GAL1 SPINK4 FOXO3 STAB2 ADGRE2 RRM2 CA9 LAG3 GFRA2 ASPN IL33R SMPD1 PADI4 FGL1 PROK1 REG4 GZMB CALCB KDR CDH17 LILRA2 LEP ASS1 NINJ1 IL1RAP ERI1 NAP1L4 WNT9A IL3RA TCTN3 CD48 MEPE CRIM1 SPINK5 F9 SPRR3 DPP7 NOMO1 LY96 LYZL2 IGFBP1 TNC CRNN PDGFRA LY9 ADGRD1 EPHB6 FURIN ADA2 CHRDL1 LTA ADAMTSL4 IL17RB CD80 SLITRK1 KHK SUGP1 TG C4BPB APOA4 SNAP25 CEACAM1 ROBO1 C1QA MAPT CDH15 FAM3D STX7 FABP2 TSNAX SNAPIN NPTX1 ALPI CLEC5A PRND MB PLA2G2A ENPP6 CD38 CSPG4 LIFR SPP1 CCER2 PTPRS ADGRE1 TNFRSF6B MMP3 CYTL1 CDCP1 FLT3LG SUSD5 MCEMP1 BAIAP2
Column: mmc2.xlsx-Table_S23-Supplementary_table_23_Associations_of_plasma_proteins_with_total_mortality_risk_analyzed_by_multivariate_Cox_proportional_hazards_models

Genes (580): LY96 CLUL1 HNMT MTUS1 UMOD FUS ANXA1 TRIM21 CNTN3 ERN1 MMP10 SEZ6L SPRED2 FURIN NXPH3 CIT SNED1 GPR15LG B2M STAM CRTAC1 NPDC1 SNX2 TXNDC15 KITLG TCN2 BLMH HGF BOC MELTF MXRA8 ARSA EIF5A TIGAR SLAMF8 LRTM2 AREG B4GALT1 BNIP2 DPP7 LAMA4 MEP1A CASC3 PBXIP1 PIK3AP1 BOLA1 GM2A CX3CL1 ENTR1 IFT20 SUOX SERPIND1 SLITRK2 RAD23B EDA2R CRISP3 TADA3 VEGFB DCTPP1 CD83 PLA2G1B VWC2L SDC1 CSF3R CHRDL2 RCOR1 CTSV ST3GAL1 KRT6C CBS RPE CD207 C1RL ELOB GNPDA2 CNTN1 GGH CD200 GNAS IFNL1 LSM1 CLEC4G ANKRD54 RFC4 CLTA HIP1R IFNLR1 SEMA4D GPRC5C IL10RB CSF1 TSPYL1 QPCT CHRDL1 CPQ EPCAM GUSB GALNT10 NEFL FGF5 CCL16 LIF CDHR2 REN ADGRG2 IL17RB SERPINA11 BMPER SLITRK6 ADAMTS15 OSMR DYNLT1 REG4 CFHR5 ACOX1 IL19 CASP9 KIAA0319 HAVCR2 MMP3 CLPS EPHX2 IGSF9 HDGF ING1 PLAUR SPON2 BCAT1 MAP2 CD27 NPTX2 IL18BP C1QA HMOX1 VSIG2 TARM1 STX16 MDGA1 CA14 ALPI RAB6A IFNGR2 NFATC3 RIDA PIKFYVE CA5A CST5 EPHA4 GPR37 RGMA CHCHD10 ASPN TMCO5A PTP4A3 MERTK FCN1 FBLN2 SHBG COL15A1 STAB2 FN1 CCL3 PILRB IGHMBP2 PSAPL1 TRAF2 FGF21 LGALS1 PPIF CCL18 GCNT1 MME APOD IL3RA OBP2B PLAU CDK5RAP3 DMP1 ENOX2 POMC SEPTIN7 SMOC1 SPTBN2 TMPRSS5 SRPX CD58 SERPINI1 GRPEL1 DCN GPD1 EFNA1 ADA2 AGR3 CD5 CXCL17 GAS6 IMMT NAGA ITGAV LGALS9 F7 LPP RECK CRELD1 YJU2 FCER2 STX1B CD59 RCC1 DSC2 IL13RA1 PRDX1 MZB1 LRP1 OSCAR CD300C BSG CES1 NPTXR CSF2RB SCRN1 SERPINB5 CD79B SPAG1 IL22 CPVL CGREF1 MOG DTNB SERPINA5 CRIP2 RAPGEF2 SH3BP1 ANGPTL1 CASP1 CCDC134 GOT1 ICAM4 PAG1 STX5 LRCH4 SELENOP GALNT3 PTPRH PAGR1 PFDN2 EPO IL18 TXNDC9 RTN4R KEL POSTN CXADR RTBDN SMAD5 FAM3C UXS1 COX5B ESM1 CPM NOS2 CNTN4 LRRC38 PPP1R14A COL9A2 SULT2A1 BAX PLA2G10 IL32 SEPTIN9 IGFBP7 TNFRSF11B SEMA4C PDGFC NHLRC3 ALCAM ACTN4 CA9 WFDC12 OPTC NRP2 KDR BCAN CYTL1 GLA CEACAM19 PPP3R1 ENPP6 CEBPB LGALS3 CRYBB2 SF3B4 IGFBP1 NPTN FOXJ3 TARS1 MPO CHM GLB1 NELL1 SPARCL1 STXBP3 GGT1 SPINK2 PI3 IL7 CXCL9 TNFAIP8 LUZP2 LEPR CCL20 CD300LG SERPINF1 HEPACAM2 SUSD1 APCS CLC GNE SBSN DCTN2 SLC39A14 ATP6V1F SEMA3G WAS ASS1 GDF2 PRTG NFX1 NTF3 GDF15 SMOC2 CST6 ZBTB17 CD36 CCL19 CCL4 NCAM1 COL18A1 WNT9A ASGR1 PLB1 SSC4D HMCN2 CDC27 ISLR2 NECTIN2 GLYR1 HSDL2 AGXT FCAR LYZL2 GSTA3 COL4A1 HEG1 BAIAP2 TIMP4 ANG ERBB4 CD99 DSG3 INHBC FOLR1 IGSF8 GUCA2A LEFTY2 RET FABP9 ITGA5 F10 FUOM NHERF2 PLXDC2 HS3ST3B1 LTBP3 PXN UNC79 IL6 IGSF3 ADGRF5 SLC4A1 RAB44 KLK1 MYBPC2 LILRB5 INSL5 NPY DSG2 NEDD4L FEN1 NT5E TCL1A XG ACVRL1 MAPK9 AP2B1 ARL13B PHOSPHO1 BPIFB2 SPINK5 NECAP2 SDHB SETMAR FGF2 TGM2 CERT1 CANT1 CEP20 PROC KIF22 SIT1 SEPTIN8 BDNF SSH3 CXCL1 GHRL KLK4 FGFR2 LSP1 PGF CD84 APLP1 CXCL6 DDC PSG1 PRKAB1 NDUFS6 TNFRSF10B GOLGA3 GAPDH PTGES2 CTSO TNFSF8 ADM TGFA PRSS22 WDR46 AIF1 SIGLEC8 PTPRZ1 BRD3 EFEMP1 JAM3 CILP FUT8 ROBO2 AXL FNTA NPPB MET PLAT TMEM25 NBL1 SORT1 LAMP3 IL1RAP DRC8 SUSD2 RBFOX3 CD226 ADIPOQ PDCD1LG2 SLC39A5 LHB TIMP1 RGMB TK1 FDX2 VMO1 CELSR2 ACP6 AOC3 SIL1 RARRES2 CEACAM8 TMPRSS15 ATRAID MMP7 LRP2 NPPC NPL FCN2 CTSZ RETN DRAXIN TOP1 MYL11 EZR CGA CRYM SCARF2 TEX101 IL18R1 LTBR APOL1 CALCA CNTN5 PARP1 CREG1 ARHGEF10 PTGR1 CCL23 KLK13 IL17D CD302 MSTN PDIA5 OSBPL2 KLF4 ADAMTSL2 CDHR1 ITGA6 VPS28 NAPRT BCAM KIRREL2 CTBS SMS SGSH GALNT2 CFB LTA4H CD4 ITGB5 SLAMF6 GNLY SELPLG LGMN PON2 RNF5 C19orf12 HSD17B3 S100A12 FMNL1 WFIKKN1 COPB2 PBLD GOLM2 SELE IL4 IL17C VWA1 DCBLD2 VEGFA PSPN CAMKK1 TNFRSF19 ADAMTS8 SCGB3A2 AMBN PAPPA FCGR2B STC1 TBC1D17 CHAC2 TOR1AIP1 HDGFL2 PKD1 LPA OGFR CKAP4 TREM2 IFIT3 PRAP1 SERPINH1 XRCC4 DDAH1 GLO1 DPP6 NAA10 MAN2B2 EPHA1 SCN4B PNMA1 GFAP TCTN3 EFCAB14 NFYA IL1RN CPA2 SLITRK1
Column: mmc2.xlsx-Table_S24-Supplementary_table_24_Associations_of_plasma_proteins_with_cardiovascular_mortality_risk_analyzed_by_multivariate_Cox_proportional_hazards_models

Genes (151): PIK3AP1 TNFRSF19 NECAP2 TARS1 ADGRF5 MAPK9 LEFTY2 ANGPTL1 TXNDC15 TMEM25 RBFOX3 CTBS PBXIP1 TIGAR CX3CL1 GGT1 BCAT1 CELSR2 COL4A1 PLAU IFT20 NPDC1 SERPINB5 CALCA TSPYL1 CD226 PLAUR CNTN4 FOLR1 FBLN2 NBL1 CXCL9 ST3GAL1 C1QA FMNL1 TNFRSF11B COL18A1 LTBR RIDA RCC1 MET IGSF3 EIF5A CXADR DRC8 CREG1 PLXDC2 OBP2B NPTN SRPX CLUL1 PLA2G1B LGALS3 GLA MAN2B2 PRDX1 SNED1 SLITRK6 TCN2 CD58 IL17D GLO1 BAIAP2 RAB6A BCAN CRYM HEPACAM2 LPP ALCAM CD83 STX1B CLPS TIMP1 ACOX1 POMC ANG PDGFC PRKAB1 NOS2 SCARF2 HMCN2 MMP7 LIF SLITRK1 SLAMF6 FOXJ3 PAPPA CTSV COL9A2 IL18R1 CD200 CES1 SERPINA5 PXN KITLG WFIKKN1 MDGA1 ATP6V1F CEACAM8 LSP1 SEMA3G TADA3 MMP3 IGHMBP2 ING1 CCL23 HSD11B1 LUZP2 SLITRK2 MTUS1 EPCAM ADAMTS8 GUCA2A SELENOP TMPRSS15 PI3 CHRDL1 ATRAID SGSH GNLY GALNT3 SH3BP1 WFDC12 BDNF CDHR2 VEGFA XRCC4 KDR SPAG1 DYNLT1 OSBPL2 EDA2R AGR3 FCAR BCAM CRELD1 CD36 STXBP3 NAPRT NPL GUSB CD207 AREG SCGB3A2 HAVCR2 NCAM1 CEACAM19 LPA GLB1 FGF21 PTPRZ1
Column: mmc2.xlsx-Table_S29-Unnamed_5

Paper: PMC13669590
